Source: Rummagene, which extracts columns of genes from supplementary tables. Genes are given as human symbols even where the study used another organism, and not in the table's order.

Genes (35): ARL17A, ARL17B, CD226, CD36, CISD2, CTLA4, DARS1, DPP8, HFE, HLA-A, HLA-B, HLA-DPB1, HLA-DQA1, HLA-DQA2, HLA-DQB1, HLA-DRB1, HLA-DRB5, HMGN4, IFITM2, IRF1, KDELR2, LPL, LST1, MICA, MPI, PBX2, RPS26, SMARCE1, STAG3, TAP2, TLR6, TRAF4, TTC19, UBE2L3, ZSWIM7
Column: 41467_2023_44191_MOESM3_ESM.xlsx-Supplementary_Data_9-Unnamed_4
Caption: By applying our 3′aQTL mapping6, we discovered 9,493 loci associated with APA across **1**  Supplementary Data 1-9

Paper: PMC10724249
